Gene lists read by software from the paper's tables and supplementary files (Rummagene). Names were converted to human gene symbols, whatever the organism studied; row order is not kept.

Genes (208): RBBP4 EFHD2 DNAJA4 CYLD TPPP VANGL2 SYN2 CIRBP MAPRE3 BCAN CAMKK2 PURA TNR TMPO RAB11FIP5 ADCY1 PHACTR1 VDAC3 STXBP5 HCN1 MAPRE1 RUVBL1 ARHGAP26 PI4KA RUVBL2 RPH3A GPR158 MAP1A ARPC5 CSNK1D SHANK3 ACSL6 RAPGEF4 ACO2 SNTB2 ARF6 SLC2A1 C2CD2L PACSIN1 PARP1 PSIP1 PPFIA3 LGI1 PDE2A LETM1 ABAT HYCC2 KCTD16 ARHGEF9 GSK3B CDH6 LIG3 DPYSL5 OXA1L GJA1 MOG HNRNPF RPN2 FABP5 UBTF AGAP2 DNM2 EIF5A TUBB4A KIFC2 CDK18 EIF3D RPN1 C1QL3 CLDN11 LRRC59 FARP1 NPTX1 ARFGAP1 FAM120A STXBP1 GPR162 PFKP ITPR1 KCNMA1 ATP5PF ZFR CFL1 FN1 PFKM ATP6V1A CPEB4 CALR NCAM1 TOP1 CLASP2 RIMBP2 MAG IDH3A SLC32A1 MAL2 ANK1 KALRN NRN1 ST13 BANF1 GPSM1 HSPA4L PRKCG FABP7 IGSF8 PLEKHB1 GSG1L GRM1 UCHL1 NSF VAMP2 PSPC1 DNM3 MYO1D MYEF2 RGS14 CALCOCO1 TNC RDH13 KCND3 CA4 HNRNPD FRMD4A KPNB1 ABCD3 SH3GL2 CLMN TOP2B UNC13C PPP2R2B ARC HNRNPM HNRNPU CLTA DAGLA CUL9 MAST3 PPIB MBNL1 PCLO GNB5 PLP1 ZC2HC1A L1CAM GPR37L1 ZNF326 EMD SIK3 MPP1 PBXIP1 WIPF2 INPP5J NRBP1 DDOST ATP2B2 CTTNBP2NL BSN NAV1 STX1A RASGRF2 KCNAB2 SLC1A2 U2AF2 STT3B STX1B RCC1 RASGRF1 GLUL CRYAB MAP3K5 HAPLN1 VCPIP1 AIFM3 CAMK2A FAM107A EIF3I ATP2B4 KIF21B PEX5L TRIM28 ARCN1 PRRT3 SPATA2 NCKIPSD DCX KHDRBS1 SRGAP2 GOT2 NUP160 SPTBN2 GABRD GAD2 EVL CORO1C SH3GLB2 ATP6V1C1 LANCL1 SNAP25 ATP6V1E1 SLTM DGKZ MCU ATP1A1 PSAP PRKCB SYN1 GIT1
Column: 41467_2024_46529_MOESM6_ESM.xlsx-Fig5e-Fig_5e; 41467_2024_46529_MOESM6_ESM.xlsx-Fig6b-Fig_6b

Genes (112): LANCL1 KCNB1 GPR158 MPP1 RPN2 THEM6 GOT2 RAB11FIP5 MAPRE1 GNB5 VCPIP1 ARFGAP1 ANXA2 SYP ZFR NRN1 TRHDE PRKCB PFKP SCRG1 GPSM1 PLP1 ADCY1 CLASP2 TPD52L1 SERPINH1 MAG GABRD NAPG TOP1 ZC2HC1A FABP5 PBXIP1 LSM11 RPH3A HNRNPU OXA1L PDE4DIP ACSL6 CAMKK2 NRM CLTA TUSC3 ATP6V1A ARHGAP26 IDH3A CALR ARHGEF9 PDE4A IDH1 HAPLN1 KALRN EFR3A STX1A ITPR1 IGSF8 NSF ANK1 RCC1 GJA1 SEC11A MOG ABLIM2 SH3GLB2 VDAC3 TOP2B ST13 PFKM ATP6V1E1 SLC32A1 HMG20A ATP2B2 MAL2 DNM3 MTHFD2L TUBB4A CPEB4 BANF1 RASGRF1 INPP5J CALCOCO1 DNAJA4 ATG2B STXBP5 SH3GL2 GSK3B SEC61A1 RIN1 MAPK8 PI4KA FAM107A ATP6V1C1 PPP2R2B FABP7 HCN1 AK5 PCLO DLGAP1 STX1B RGS14 FARP1 RBBP4 PEX5L GAD2 DPYSL3 STXBP1 MAP3K5 ATP1A1 CIRBP UCHL1 PRRT3 CDH6
Column: 41467_2024_46529_MOESM6_ESM.xlsx-Fig7b-Fig_7b

Genes (18): DLGAP1 PRKCB FABP5 CPEB4 STXBP1 ATP2B2 RAB11FIP5 STXBP5 SYP HNRNPU ARHGEF9 KCNB1 HCN1 ATP1A1 EFR3A STX1A ITPR1 DPYSL3
Column: 41467_2024_46529_MOESM6_ESM.xlsx-Fig7c-Fig_7c

Genes (196): SLC2A1 PACSIN1 AGAP2 RPH3A LSM11 MOG HNRNPM PEX5L STXBP5 OXA1L SYP PPIB NPTX1 ACSL6 TARS1 FABP5 PLEKHB1 HAPLN1 ADCY1 KCNJ12 CPEB4 RAB11FIP5 SH3GL2 HYCC2 CAMK2A TOP2B GSK3B SPATA2 SHANK3 SH3GLB2 KPNB1 EIF5A PBXIP1 CFL1 NSF TPPP THEM6 CEP120 RUVBL2 CAMKK2 HNRNPD DNAJA4 PRKCG PPFIA3 CALCOCO1 FN1 STXBP1 SIK3 STX1B SLC1A2 CIRBP ABCD3 ATP2B4 ARPC5 MAPRE1 CYLD GLUL HNRNPU HSPA4L TUBB4A FAM107A TOP1 MAP3K5 KHDRBS1 ACO2 PURA PI4KA STX1A FRMD4A EFHD2 CORO1C DAGLA NRBP1 ARCN1 PIP5K1C DDOST VANGL2 U2AF2 GPR158 KCND3 EIF3I RBBP4 UNC13C BSN RPN2 SYN2 SNTB2 DLGAP1 MCU SNAP25 ACOT11 LGI1 ST13 NCKIPSD PADI2 EVL NCAM1 FARP1 ARHGEF9 UCHL1 RIMBP2 LETM1 C2CD2L ATP6V1E1 MAPRE3 SPTB ATP2B2 EMD ZNF326 L1CAM CLDN11 BANF1 MYEF2 EIF3D BCAN SYN1 PFKM CLMN LRRC59 CTTNBP2NL KCNAB2 NRN1 RPN1 YY1 PARP1 CSNK1D RUVBL1 PLP1 GOT2 PSPC1 GNB5 INPP5J HNRNPF UBTF CELF4 SPTBN2 RDH13 MAG TRIM28 ZFR ATP6V1A GIT1 MYO1D SRGAP2 LANCL1 ABLIM2 CALR PRKCB ARF6 NUP160 HCN1 VDAC3 IDH3A GJA1 ANK1 RASGRF1 ATP6V1C1 CRYAB WIPF2 ARHGAP26 LIG3 MAP1A ABAT SLTM IGSF8 KALRN FABP7 DNM3 MAL2 SLC32A1 PSAP TNC ATP1A1 CA4 PSIP1 CDH6 CCDC28B DCAKD TMPO GRM1 DPYSL5 FAM120A CLASP2 RAPGEF4 VAMP2 ARFGAP1 KCNMA1 TNR ATP5PF MPP1 PCLO ATG2B STT3B GAD2 GPSM1 GPR37L1
Column: 41467_2024_46529_MOESM6_ESM.xlsx-FigS15e-Supplementary_Fig_15e

Paper: PMC10979008
